Source: Rummagene, which extracts columns of genes from supplementary tables. Genes are given as human symbols even where the study used another organism, and not in the table's order.

Genes (25): ATF7IP, CAMK2N1, CD151, CEP295, DIPK2A, EIF4G2, FES, JAML, LILRA1, LLGL2, LPIN1, MED16, MEGF6, MIDEAS, NELFCD, NOS2, ORM1, PDCD6IP, RNF44, SCRN1, TCF25, TMEM43, TRIM39, UNC13D, WBP2
Column: glz188_suppl_supplementary_data.docx-1-Gene
Caption: be neutrophils, followed by CD8+ T cells, monocytes, and resting natural killer (NK) cells (**Supplementary Figure S1**)  Click here for additional data file

Genes (25): ANXA5, CARD8, CD247, CDC42EP1, CPA5, DLGAP4, FYB1, HSD17B1, HVCN1, IL18RAP, IL1RN, KRT72, LDLR, NOC4L, PTK2B, RTL6, SGSH, SIRAL2, SLC67A2, SNX22, UPK3A, VNN1, WDR90, ZFP57, ZNF718
Column: glz188_suppl_supplementary_data.docx-2-Gene
Caption: be neutrophils, followed by CD8+ T cells, monocytes, and resting natural killer (NK) cells (**Supplementary Figure S1**)  Click here for additional data file

Genes (29): CTCF, E2F1, E2F3, E2F4, E2F6, EGR1, ESR1, ESR2, FLI1, HNF4A, HNF4G, INSM1, JUN, JUNB, KLF5, MAFF, MAFK, NHLH1, NR2C2, NRF1, PLAG1, REST, SP1, SP2, TBXT, TFAP2A, TFAP2C, THAP1, ZBTB33
Column: glz188_suppl_supplementary_data.docx-3-TF_Name
Caption: be neutrophils, followed by CD8+ T cells, monocytes, and resting natural killer (NK) cells (**Supplementary Figure S1**)  Click here for additional data file

Paper: PMC7243586
